Gene lists read by software from the paper's tables and supplementary files (Rummagene). Names were converted to human gene symbols, whatever the organism studied; row order is not kept.

Genes (10): C3, C5, C4A, C12orf57, SUPT20H, C9, PLAC8, C7, C6, C2
Column: ao2c03091.nxml--PP-H
Caption: donates electrons.66,67Equations 6 and 7 can be used to calculate the Fukui function’s value. **Table 6**  Functional Analysis of PP-H, PP-CH3, PP-OCH3, PP-NO2, and PP-ClC1C2C3C4C5C6C7N8C9C10C11C12C13C14C15O16O17

Paper: PMC9494647
